Paper: PMC11262533
Gene lists read by software from the paper's tables and supplementary files (Rummagene). Names were converted to human gene symbols, whatever the organism studied; row order is not kept.

Column: JAH3-13-e033287.nxml-Table_2-Gene
Genes (5): MAP2K1, BRAF, NRAS, HRAS, KRAS

Column: JAH3-13-e033287-s001.pdf-0-Gene
Genes (17): KRAS, MAP2K2, GNAQ, HRAS, AKT2, KDR, AKT3, GNA14, ARAF, IDH2, IDH1, BRAF, MAP2K1, GNAS, GNA11, FLT3, AKT1

Column: JAH3-13-e033287-s001.pdf-1-MAP2K2
Genes (17): RAF1, MAP3K3, PIK3CA, SOS1, TEK, PIK3R2, MAP2K2, PIK3R1, NRAS, RIT1, RRAS, MTOR, PIK3CD, SOS2, RRAS2, PTPN11, MAPK1

Column: JAH3-13-e033287-s001.pdf-4-Gene
Genes (17): AKT1, FLT3, MAP2K1, AKT3, IDH2, GJA4, IDH1, GNA14, BRAF, GNAS, ARAF, KRAS, GNA11, AKT2, GNAQ, KDR, HRAS

Column: JAH3-13-e033287-s001.pdf-5-MAP2K1
Genes (16): RRAS2, PIK3R1, MAP3K3, MTOR, PTPN11, NRAS, MAP2K2, RIT1, MAPK1, RRAS, SOS1, SOS2, PIK3R2, PIK3CD, PIK3CA, RAF1
